Paper: PMC12502754
Gene lists read by software from the paper's tables and supplementary files (Rummagene). Names were converted to human gene symbols, whatever the organism studied; row order is not kept.

Column: spectrum.01362-25-s0001.xlsx-Sheet1-Gene
Genes (2189): HEG1, ITFG1, ABCA13, ZC3H12B, TBC1D8, BRD1, WFS1, FUT7, OR5H1, CLMN, SLC9A4, USP46, LRRC41, DDX17, PEPD, ETV5, ALG10, PTPDC1, MAP4K4, ACP5, TMEM65, MDH2, ACBD3, SLC25A36, MYL1, ZNF771, ATP23, RALGAPA2, KLHL42, SRMS, PCDHGA7, ZFAND5, TMEM232, RSPH4A, BPIFA2, KLF11, SLC36A4, RNF138, CTSH, LAYN, UBR7, DUS2, XPO7, GHRH, OR5P3, BRINP2, ENPEP, RBBP9, DUSP28, SP6, SLC30A9, CCDC25, FAM174B, PROZ, HYI, FCGBP, ARMC8, C11orf87, OR1N2, TOR4A, MOB1B, MICAL1, NOX4, OR4M1, OGFR, TRAPPC8, GABRB2, CAPN10, KLK4, FAM209A, HAAO, SNTN, CIROZ, TRIM31, PRKG1, ATP2C2, PODN, PTPRK, OR2A42, LLGL2, MAGEA6, TAF15, EPS8, TEX264, TEF, LEMD2, WDFY1, RAB43, SLC25A1, BTN2A1, SLC16A14, LAMA5, COLEC12, DUSP6, MED11, CACNG3, NEURL1B, FAM131B, CST4, MDGA2, TLE6, ATP8B2, TMCC2, ZKSCAN5, LMF1, ADGRE3, MAGEA12, SLC8B1, OR4D2, MAPKAPK3, ARHGAP26, PTPRN, HTR2A, TLK1, PSME4, TXNDC8, CARHSP1, CHD2, CHL1, MORC1, EXT2, ORAI3, GALM, ITIH4, HSD17B2, CLCN2, OR10A2, USP19, SBSPON, JPH2, HAPLN1, SEH1L, MAML1, TEX55, LAMA2, TMC5, IL17A, CYP8B1, NIPAL2, SCNM1, RALY, DIAPH2, C11orf58, MDH1, OR6N2, DMAC1, HOXD12, OR5B2, STAC, CCDC73, PSORS1C1, RIT1, EEFSEC, CYP3A7, SPPL3, CPB2, SHISA2, IMP4, C6orf52, AVPR2, STAT5A, SLC35G2, KRTAP3-2, FCN2, MSN, CEP95, CAMK2D, ITGB1BP2, NPEPPS, TTC39B, ORMDL1, EPM2A, LDLRAD3, SYMPK, ARID4B, CDC16, LRRC37B, NKX2-1, CACNG7, HYCC2, PLSCR3, ZBTB48, ENO1, CYB5A, PUS7L, PSMD8, PSME1, RSBN1L, PTPN18, ZKSCAN2, UTP15, DGAT2L6, C2orf68, ZNF384, KRTAP13-2, RPL22L1, NUDT6, MBD3, MPHOSPH6, IFNAR2, ANXA13, KLF12, ZNF711, SLC36A1, RABGAP1, DPPA5, ZBTB43, PRF1, NR5A1, SPAG4, USP31, PPP4R2, RCSD1, GPR173, EFCAB14, PI4KB, PRXL2C, FXR1, MFN1, TVP23A, GSTK1, SGCE, OR5D13, LMLN, PXK, ZNF470, LRRC37A, UROC1, WFDC5, ACTL6B, HUNK, DPP10, ANKRD34A, KANK1, PPARD, ZNF85, UTP20, RIN2, LGR6, HSPBAP1, POLR3E, ATOH1, UPK1B, GMFG, SPATA31A5, ZSCAN16, ZNF292, DLG1, MTCL1, SLC24A4, TOR1AIP2, PSG8, N4BP2L1, PHLDA3, SIRT1, ZNF735, NSD2, ZNF557, SLC18A1, MSMB, NQO1, TRNAU1AP, SPTB, BDKRB1, TAF2, GPR39, B3GAT2, CELSR2, KCND1, CCDC6, SSR1, SRP19, KCTD8, PACRGL, H2AP, PRSS36, CCNB2, GPBAR1, PIP4K2B, CASQ1, SMURF2, ABL1, BCL9L, HSD17B14, TTLL11, ZSCAN32, LARP4, SNX7, ICAM4, WDR24, TMEM167A, EMG1, AKT2, EPN1, GPR161, ATP1A3, GPHB5, OR7G1, ACER1, SNX13, MRPL14, GCN1, S1PR5, ASB7, BLOC1S4, PTPRE, CFAP161, TRAPPC9, TNFAIP3, ZFYVE28, HOXB13, SEMA3G, C20orf141, PCP4L1, MSMP, ADCY3, NPY5R, OR52L1, SLPI, LYSET, ZFAND4, GNL1, USP17L22, MS4A13, ELANE, CHST3, OR2J2, MEF2A, TSR1, GOLIM4, FBXL6, TMPRSS11A, MAP6D1, SYP, GPR158, CITED2, RIOK3, PIEZO1, NMT1, ZNF692, OSGIN2, CSN2, RGS9BP, TAS2R30, DIRAS1, IL12RB2, SAMD10, HSP90B1, SLC25A53, FGF11, CREBBP, KIF21A, C17orf100, SPATA16, SH3KBP1, ENTREP1, SV2B, GDF11, OPA3, TSACC, MASP2, IGFBP1, DOK1, NR4A2, ZNF799, IGF1, HSPG2, C6orf47, CHCHD1, IRAK1, PABIR2, SYT8, CA5A, ULK1, CCDC159, NTS, UBR3, FBXO16, CHMP2B, CCDC137, EMC9, MOGAT2, TRMT1, PER3, CNTLN, PRIMA1, AMN, THUMPD1, ZNF90, CASP1, ASCL1, SLC39A3, UBASH3A, MFAP5, BTLA, MED25, CALY, IFIT2, SLC41A2, CDC37L1, SLC18A2, RBP3, DBF4B, PSMD12, PLCB3, GPHN, NUTF2, SCN4B, SELENOT, ARFGEF3, PTK2B, KLHL8, KLK9, SCOC, TUBA3C, FASTKD1, ZNF787, IL13RA2, COL4A4, S100A13, ANKRD24, RPRD1A, DHFR2, RASA3, LENG1, CYP2F1, NCOA4, KCNJ12, CALHM2, FBXO17, DPP8, RNF217, AMER3, TCF3, GYPB, IFT27, ZNF226, ARHGAP32, PLCD4, DAZL, TMEM126B, ADM, NSG2, COG6, CLGN, ADCYAP1, TTLL10, ZFX, NUDT17, MAGEC2, KIF19, SPEG, RMND5B, IQCF2, CREG2, CCDC83, LYZL4, ZBED2, RINL, SUSD2, GOLGA8O, TSLIG3C, GPRIN1, CDC40, ASIC4, SLC38A2, NCKAP5, IFIT3, PRRT1, ZSCAN1, ZNF202, TNFRSF10C, CAPN8, RLBP1, CLDN11, ABCA2, RBM34, RPH3A, EML3, FLVCR2, DPH7, DNAAF4, CECR2, KPNA5, ST8SIA6, IVL, GRIPAP1, GPR139, LSM12, LMOD1, STAR, COQ8A, PJA2, TMEM25, RFPL4AL1, GPN2, OR9A2, RTN4, GRM3, SUCO, ATP5MC2, OR1S1, RPGRIP1, CHN2, GPR31, ABCA3, OR2G3, SMPDL3A, HAUS6, ZIC1, ARHGAP20, GET1, ARL6, RAB11FIP1, C2orf72, PLTP, PPP1CA, CABYR, ADAMTS16, SFXN5, DGUOK, DNAJC3, DYNAP, MEP1A, LIPC, DNAAF5, PPP2R1B, OR2T34, KRT82, ZNF138, TPRKB, TSTD1, CIPC, NUDT16L1, THEM5, OR4D9, WASHC2A, TNRC6A, RPP21, SLF1, SMG1, RFTN2, ROM1, CLCA1, LRRC7, KRT72, SYTL2, SPATA33, C1QTNF3, CARD9, VMO1, LRRIQ1, QDPR, CPAMD8, EIF1AY, DLGAP2, TRAM1, PLOD2, BTBD8, KIAA0825, ATP6V0A1, YWHAG, RRAS2, TNKS, CTAG1A, TMEM215, HNRNPLL, RBM3, PDZD11, TCP11L2, BRK1, CPLX4, DRD2, PRAMEF7, CD27, ZMAT2, CR1L, OR1M1, CLEC4A, GCNT2, UTP18, ZDHHC4, ACOT6, KIAA1549L, ZNF578, ABHD11, MROH7, MAST2, ELAC2, IL1A, BRIX1, BTBD2, FYTTD1, TMEM239, TAF9B, ECI2, TP53, HMGN4, ENTR1, PMS1, RPTN, ZNF740, LAT, SGPL1, ASF1B, WDR87, EIF4ENIF1, FNDC9, RORC, RNF19A, ZFR, ADORA1, STAU2, CNOT10, A1CF, MYO10, VIPR1, STK16, SLC22A24, TIGD3, ZNF510, TFAP2D, MED12L, XKR6, TGM4, COMP, ALG8, PCDHB16, SLC35F6, OAT, EXOSC4, PMEPA1, PPP1R3C, ZNF614, ZNF652, GIGYF2, OTUD7B, ADAM22, TDP2, PROS1, RNF38, MUTYH, UNC50, CAP2, ST13, ECHDC1, ACVR1B, SLC16A5, DEFB118, PREB, PLA2G3, PRKD1, PTPRR, G3BP2, INSIG2, PRKCE, HSD17B3, ERC2, CTPS1, DYRK1A, EIF3CL, CACNA1E, GGCT, C2, AGTR1, PRDM1, PIP, ANKRD34B, ZNF737, RIMKLA, TBX22, SHISA8, GTF2A1L, MRPL46, DDR1, BMP8B, MAGEF1, HSFX1, ZNF532, CLSTN3, ZNF569, GEMIN8, ST7, TNFSF8, ACTMAP, TM9SF3, BMP10, MTMR10, JHY, FCGR2B, PARP11, IFT25, RAB8B, POLR3C, SLC10A3, RXFP4, ZNF77, NFAM1, ADPRH, FRK, POMT2, XBP1, DNASE1L3, LGALS7, GPX3, ACAA2, BIRC3, AMOTL2, HSPA4, RHOT2, FRY, POMT1, MTCH2, IDH3B, CHST15, EXOC3L1, RTN4RL2, CCAR1, PABPC1L2B, TAS2R13, ANGPT4, SPTLC3, PIP4P1, NCCRP1, TM4SF1, FCF1, ZC3H11D, AP2B1, DTNB, SYNGAP1, SSBP4, FGF9, PNLIPRP1, NOTCH3, GPR32, GPR37, CEP128, PAPSS1, ANP32A, SDCCAG8, NOX1, CLDN8, SCGB3A2, OR10G7, PKIA, C1QC, NEFL, DYNLT2B, VAMP4, GALNT7, SLC22A6, KDM6B, ZCCHC4, KAZALD1, FBXW10, ALDH7A1, KRTAP22-2, SLC25A27, PHF14, APBA2, IFNAR1, SERPINA1, MAGEA3, OR1J2, CNDP2, ANGPTL3, POU4F1, ACTC1, KLHL41, OR4D1, H4C8, RAB28, SELP, FAM90A1, LBH, NCF1, ZNRD2, CHD5, OR4A16, NMNAT3, WDR17, ZNF792, MSH3, SP8, TPH2, CTSO, GPRC5D, ZNF239, TNFRSF12A, NCBP1, PEX7, DORIP1, FOXS1, NKAIN4, COLEC11, CMTM2, DHTKD1, INPP5A, MTMR14, ALKAL1, IKZF2, HM13, TRIM60, ZYG11A, CYP27B1, PPP4R4, SLC45A2, XIAP, GIMD1, NPW, PRP4K, ATP2A2, MBD2, TRPM8, MRPS23, HSPA1L, DDT, FXYD4, RTCB, RGPD3, KLHL9, SH2D5, TINF2, CMKLR2, RETSAT, SNX29, AVP, ENTHD1, SLC6A1, CCHCR1, ITPA, KIF12, TGIF2LX, NPFFR1, SPMIP2, MZT1, FAR1, VWCE, GPLD1, RNASE13, ZNF691, CSF1, RBBP5, IHH, OGFRL1, GGT5, DYRK2, PANK1, SARS2, ZSCAN10, MMP20, HCAR2, PAK1, POLR2A, FUBP3, USP35, ASPA, TMEM229A, CNDP1, DCTPP1, DYRK1B, RLN2, MLC1, BSPRY, TAF7, IHO1, HRC, SPRYD7, LIG1, MVD, TGIF2LY, SLC35A1, LGALS8, MTMR3, CLSTN2, PDLIM5, FAM47E, RDX, TRABD2B, NIPSNAP2, DEFB106A, CAPN11, DEFB112, STK3, KRTAP10-8, ADAM7, TYRO3, PYURF, H3C10, KCNJ5, INTS4, CAMKK2, ADH1A, MOB3B, C2CD2L, MPST, DDX19A, MEIOB, RBCK1, KCNN3, FOXC2, WWP1, CCL21, GOLGA8B, FDXACB1, NMRK1, UGP2, OR5B3, ANKHD1, PTOV1, CYB561D1, RPP25, C4orf51, CDKL1, HHATL, GPR174, TONSL, USP43, OR5D14, KIAA0408, ZCCHC3, CYP7A1, SLC25A18, SUCLA2, NOG, SLC5A2, FHIP2A, SUPT20HL1, ASB3, CLIC5, ABHD17C, EVI2A, HLA-DQB2, ITGAE, TMEM63A, POTED, DCAF8L2, PAN3, UCP3, OR4D6, TRIM16, CCDC110, TLCD5, SAMD14, LCORL, PGBD4, IL36B, SMIM29, IQCF3, ITGB3BP, RBMS2, POLR3F, EDN2, NRM, NCDN, C2CD4B, SMAP1, TST, STX8, BRINP3, LHFPL5, NIPSNAP3A, ARV1, RTL8A, OR4S2, SGK1, NXPE4, F2RL3, H1-1, ALYREF, RAB3A, MLNR, GNAZ, TIMD4, ALDH1A2, DSG1, SLC25A15, SPATA31A1, GABARAPL1, MUC16, NOAZFP, CSNK1D, KLK5, LDHAL6B, SPIB, CYSLTR2, HTR6, LYPD1, CYP11A1, SEC61G, PRB3, CACUL1, NRIP3, CANT1, PRAP1, CYP4V2, STK33, SPTSSB, FGF14, DDIT3, PCSK1, IFNB1, SLC60A1, IMMP1L, KDELR3, TOP3B, RCN2, WDR45B, CYP4F11, KAT5, THBS3, DHX58, HNRNPAB, RHOG, SLC38A9, NCF4, UGT1A1, TENT4B, ACP7, CEP19, HPCAL4, MCCC1, ZNF512, PSMB7, MYOG, ANKRD18B, TMEM64, DNAH6, ASAH2, ARSJ, UTS2, ABCA12, TMSB4X, ALMS1, DRD3, LRRC23, SEC31A, RAPGEF1, UPB1, NEK8, OPRL1, COMMD9, HEPACAM, CMKLR1, BHMT2, SMC1B, SEMA3F, ZNHIT2, ANKRD6, SULT1A1, CSRNP1, PCDH9, DSN1, REG4, RHAG, MOCS3, BDP1, BCAP31, ZNF576, TDO2, SPRR1B, OR6C74, METTL9, RFC2, INPP5E, LRRN3, TIPE1, DLG2, CERS6, CAND1, AP1AR, MMADHC, ATP4B, MPV17, AMDHD2, KRTAP6-3, GREM2, HHLA2, SMS, INPP5J, FCSK, RUFY2, ZFAND2A, TEX13B, PTGER3, PHF2, OR11L1, TUBG2, LLGL1, YDJC, PHKA1, CDC34, HMCES, SLC16A9, HRH2, FAHD2B, B2M, TP73, SLC38A7, DUSP7, LRP10, PRKAB2, PHF23, TXK, MRPL16, CORO2A, TMEM252, HSPA2, RAVER2, ESRRG, CLEC10A, LAMTOR1, B4GALNT4, INF2, ABHD12B, TEAD2, SFI1, DHX32, C6orf15, KSR1, GYPC, BCKDK, CCN4, ZNF784, OLAH, SYT14, GSTA3, KANK4, C1orf226, TRAPPC11, MNT, SPRR2F, CHRM3, CFAP43, TMED5, PIK3R6, RNASE9, LCMT1, LONRF2, CELF1, TUBB6, KLF2, ZBTB44, PCDHB8, TMEM178B, NSMAF, PNN, IL17RE, FUCA1, CHRNA4, GSAP, GDA, VPREB1, GINS2, IRF9, PON1, EYS, PCDHB13, UTP3, SLC16A8, MAP3K9, KIR3DL3, CD55, ZNF709, KCTD17, SNAI2, PPP1R14C, PPP1R3A, KEL, PGAM1, RBM47, DNAJB4, LRRC38, DLL3, FAM47C, PANK2, ALDH3B2, NXPH3, SCAF11, ADISSP, GSTO1, AK1, ZNF835, PPIL6, ATG16L1, SPATA31D4, TSPAN12, VTA1, SMIM18, MMEL1, KCNQ2, TMEM260, LSM10, GPR84, SAMTOR, OR11A1, C16orf54, KLK6, PRELID3B, ZMYM6, UBE2Z, AKT1, DMBT1, HIGD1C, JSRP1, SENP8, PRRT4, DLX3, SQSTM1, CLDND2, PRMT9, IQCJ-SCHIP1, PRR29, TERF1, TCAF2, LYPD8, OR1C1, SOCS6, RESF1, MMP10, SLC7A4, SLC52A1, TTC28, TAS2R8, MAN2A1, INA, ATG14, NKAPD1, ABI3BP, KLHL2, TNRC6C, ZNF747, SMDT1, CEACAM3, DFFB, FTCD, TFAP2E, METTL2A, TEKT1, ABCG8, FURIN, CHRNG, TRIM63, ZNF148, MALT1, BTN3A2, RS1, KMO, ZNF671, RER1, NAGA, RPL36AL, ADAM17, UBE3A, PSMB6, TBXA2R, HBE1, CCR4, LSM4, ZFAND1, NAV2, STOM, PRSS38, CLEC4C, BRD2, OR2AG2, IL23R, RNF139, ZNF585B, PPIB, MACF1, SEPSECS, PDE10A, CACNA1A, VWF, RPL26L1, FOXB1, TAS2R42, BACC1, PSMA3, ALG9, TPM4, ASB15, CMTM5, RAB22A, CBX4, ATXN1, DIO2, OR7G2, CTAGE15, SYNJ2BP, CPED1, PAK5, CYP2C18, FIGNL1, ELAVL3, ACACB, SNCAIP, SMYD4, SYT5, PEX3, CNN2, SPMAP2, CPVL, MESP1, NPC1, CAPN14, JAKMIP1, TMEM191C, CEP15, PCDHB12, TMEM120A, SETD5, R3HDML, DMRTA1, GLB1, ATXN7L3B, SDHAF4, MRPS25, DTX4, MISO1, PCDH19, SHCBP1, STOML2, SLC44A5, PCSK7, DYNLRB2, ADGRE2, SLC22A7, GAK, ITPR2, LITAF, SERTAD4, SPOCK3, AQP9, DMRT3, ACOXL, YOD1, CSRNP3, CHST5, TFF3, LOXL4, TMX1, BEX1, BRAF, ODAM, FAM219B, DNAJC10, UNC45A, PSEN1, DUSP29, RUVBL1, KBTBD8, TBC1D10C, GZMB, LRRC3, NARF, SLC34A2, DDX43, HPCAL1, CES5A, TUBA1A, SERPINA6, PLXNB1, SLC23A3, KCNC2, KCNE1, AKAP3, SRSF11, UCK1, VSTM2B, ADIPOR2, WASHC4, SOST, SH3TC1, FBXL17, ATP6V0E2, NIPSNAP3B, S1PR1, ETS1, ATP13A2, ASXL2, NUDT15, COL28A1, IL2, WDR81, RASA4B, NTN3, SPRED3, SOFU1, ARMS2, CDK4, CLMB, OR4K13, TM4SF19, PRELID3A, OLFM3, C19orf81, CPNE1, SH2D4A, HES5, MUS81, APOBR, CIITA, YPEL3, FAM78B, SIRT2, KIFC2, ADRA1D, STAT1, KIF13A, TEX13A, WHR1, ARB2A, USP13, PCDHGA12, CFAP90, L3MBTL4, IGDCC4, FBXW7, TWIST1, CELA2A, XRRA1, PLEKHA6, CCDC121, ICA1, TMC2, APOBEC3C, ZNF705A, COA6, CRYAA, NAP1L4, BLTP3A, H2AC8, INSL4, TEX2, LRRC61, LRRTM2, DNAJC13, DLGAP1, MAGOHB, L3MBTL2, CLEC18C, TFAP4, CALR, RHD, CNR1, SND1, IGSF11, PIK3CB, MBD3L2, IFT38, LRRTM4, ARFGEF1, SLF2, FBXO7, KCND2, RNF145, AKAP11, MAOA, MNMIP1, CACNG4, PAIP2, DEAF1, ETAA1, LARP6, TNIP2, B3GNT4, SF3B3, FAM120C, ODF1, NCKAP1L, TRIM73, CALHM1, HELT, TRIM47, JUND, C1orf162, FBXW9, GOLGA7B, SACK1C, COIL, HABP4, ZBTB40, APBB1, PTGS2, CCNG2, OR2M4, ESRP2, P2RX2, CYTL1, ZNF383, SLCO1B1, HOOK3, PDE6G, ATXN2L, IDI1, GOT1, RNASEK, SLC10A2, CTRC, MS4A5, GATA1, MRGPRF, CD83, THRB, BBOF1, PLA2G4E, DEFA6, CCDC102B, LRGUK, LYSMD4, TP63, SLITRK2, GPR75, NCK1, AK4, HOXC4, G6PC3, CMC1, IL24, OR7A5, PCED1B, AGBL1, PLOD1, ADORA2A, MRPL11, NXNL1, RRH, TMEM223, PPP2CB, OR1E2, SLC35D1, NPVF, CAPRIN1, TCEAL8, TLR6, ATOX1, SAA4, GFAP, DNAJB11, IPPK, SDK2, REEP5, CDH19, TTC21B, SH3BP2, EAF1, BCL9, APOL1, CYP11B2, TMEM132D, OCM, PRR30, MMUT, PTRH1, TRIM2, PCNA, ANKRD65, TLR8, OR5C1, NDUFB6, CERK, HIF1A, EPM2AIP1, ZNF575, COMMD6, CAV1, SPANXC, MITD1, STBD1, HSD11B1L, CHRNA7, MYDGF, KDM5D, ZBTB2, MYBPC1, PTGFRN, TRPC6, FXYD6, CEACAM4, LARS2, KLHL11, TRIM49D1, SPIDR, ZFTRAF1, AP3B2, COL9A2, ADGRL1, CKMT1A, FUNDC1, PLAAT1, SELPLG, ZDHHC20, TRAPPC6A, TMF1, BPY2C, RAMP2, HELB, KCNK16, TYR, TMEM168, NECAP2, RPL38, BMP4, SPRR2G, USP3, CGB1, CNIH4, FAABTP, ARHGAP4, ABHD13, BTBD16, OR2L2, ZNF287, BEX3, MACO1, ZNF320, HAGHL, KLRD1, C11orf86, OR4A15, RAB33B, PDE8B, ZNF283, MAP1LC3C, CD14, ZC3H12A, SOCS3, DRD1, MSR1, SLC5A5, AGPAT5, HSD3B2, CYB5B, ANO8, ZNF91, GJB3, RB1, RNF187, HROB, NLRC3, ZNF414, VPREB3, CDKL2, MXD4, YIPF2, CKMT1B, SMIM19, ZNF629, GLI3, FMNL3, TMEM255B, NFATC2, OR4C6, PHOSPHO2, CSF3, TC2N, CNTN6, CYP4A11, CC2D2A, SIT1, SPATA3, SNX17, SLC7A14, MTUS1, CARD6, MED23, EIF5AL1, SFTPA2, SFXN1, H3C3, MLF2, NEK5, ZNF268, GPATCH4, IFTAP, WDR49, C2CD4C, GKN2, TRA2B, MSS51, LRRC55, BOD1, SYCE2, MGA, SYCP2L, STRC, SH2D4B, ATXN7, TMTC2, KRTAP5-11, PRR12, CLIP4, RIT2, OR8B3, ZNF319, VEGFB, LEPR, USHBP1, FKBP7, CNTF, ZNF675, C1D, ADAD1, STX18, AATF, HLA-DRB1, CCDC42, PCBD1, RBM15, NCR3LG1, MRGPRX3, PGK2, SLAMF7, TMEM125, ALDH3B1, MEAK7, BARD1, TIGD7, GCC1, ARX, ZNF705D, NUP210L, OR51F2, CYLD, RHOT1, LAMTOR5, CAVIN4, HS3ST2, COX7A1, NPNT, DNAJC27, XIRP1, CALML3, GJA5, FAM227A, GIT1, ZNF773, CD2, IL17RC, ZNF253, DNAJC16, GABRG2, CLDN20, NOTUM, MAFG, OR5M8, ARMC6, TMEM167B, SRFBP1, SSTR4, ETV3L, CYP2E1, ADAMTS3, ADAT2, CZIB, SLC16A12, ADAMTSL3, SETBP1, CSRNP2, OXT, DUOX2, FAM216B, PDZRN4, LACTB2, CLDN6, TUBE1, PCSK9, CABLES1, TUBD1, AP2A1, ANKRD17, GPR63, WNT16, TAF7L, SH2B3, ZNF829, PHF11, NOD2, SYDE2, ZNF512B, MRGPRX1, RWDD2A, GGH, MC3R, ATRNL1, PIK3IP1, UPK2, CELF2, CREB1, SPIN3, MAN2B1, TFF2, AIMP1, ABCB5, ARFRP1, KCNK6, SCARA3, TNFSF9, NUDT13, PATZ1, KCNJ6, RRM2, C11orf42, RASD2, MYF6, TNFAIP6, DNAJC8, SPSB2, SPCS1, VWA3B, EMILIN1, LRTOMT, GET4, PATE4, RBAK, ANAPC16, CLTB, CTNNA3, ANXA5, NFATC4, PLAAT5, PARP3, RANBP6, OR4A47, NDE1, ACOT13, GALNT9, TRADD, PHKG1, CXCR5, TBC1D25, ST8SIA5, HMGN3, STARD13, PGCKA1, TARP, HIBADH, PDE2A, PUS3, ATXN7L2, PILRA, CCNG1, TCL1B, OR52I2, AASS, MTERF2, AQR, MAMDC2, YY1AP1, TSPAN14, SLC2A7, PIGO, TOX2, ITGB1BP1, PRKCH, ASIP, TNFRSF13C, RNF5, RFX8, TMPRSS11F, TRIR, MAP3K8, CTTNBP2, TNPO2, ANKS3, MAF, STAT2, IVNS1ABP, FBXL20, JADE3, KCTD7, ERO1B, YIPF4, ANKRD2, GPX7, SEC14L4, CCDC34, GNAT2, WNT6, LRP11, M1AP, MTF2, SEMG2, CTCFL, UCP2, NR1H2, SAMD3, IRAK2, DGKG, CCDC32, TECR, AKR1B1, SLC39A1, BAD, CSRP1, SENP5, VSTM1, DOCK8, CLINT1, ZNF76, CYB561A3, BTN2A2, OR6B3, PPT2, ESS2, EPDR1, CBX6, SMAD3, EXO5, MRPL33, ARL2BP, DNMT3A, EXOC6, CDK16, DNASE1L2, UBN2, SLC22A23, ECRG4, MAGEL2, ZNF48, ZNF223, KLF7, ACBD6, WDR36, KCNN4, CCDC169-SOHLH2, AK6, GPATCH8, SERTAD1, HGSNAT, FBXL2, MPHOSPH8, MSANTD3, ETV7, DMP1, RINT1, OR4N4, FAAH2, PRDM14, HDGFL2, MRPL41, KLHDC3, FSTL1, SH3RF1, SPAG17, CFAP65, ANGPTL5, BCL7A, RABL2B, GPR26, GREB1L, OR12D3, ASB13, TTC9C, GJD4, BICD1, MRPL39, ARHGAP35, JMJD6, CLDN17, GRK2, MTERF4, WIPF3, CLOCK, PLAUR, USP54, HORMAD1, SGK2, UFSP1, ID1, ARSB, OR5K4, OR6A2, IRX5, PPAN, LRRFIP1, PAM16, SMIM24, KIAA1958, PRELID2, ERG28, TYK2, TP53BP1, OR2T33, EMC8, FAM89A, DLK1, KMT2E, RNF144A, OPN4, PRDX6, TTC36, BHLHA9, SMARCD3, EFNA5, PAPOLG, IBSP, C4BPA, WNT10A, KCNJ4, RSPH6A, SAMD5, RBP7, ADAM8, DUOX1, EFCAB3, ZFP92, PCDHA7, HDAC1, RBAK-RBAKDN, ACOT11, SLC9A3, ADCY6, TESMIN, BICC1, HOPX, GPR55, ALDH5A1, GLRB, HGD, ZC3H14, TCF19, FDFT1, CABP4, HSPA9, DEFB126, GLDN, MED16, TSPAN33, LRRC43, IL34, PTPN4, CCDC74A, SNCA, MRFAP1L1, FAM133A, FBP2, LDLRAD1, ZNF706, RAB20, PRIMPOL, ATF7IP, GHRL, ZNF264, ERRFI1, MIOS, MS4A3, IL18R1, NUBP2, AGTR2, EDARADD, TANK, UCP1, FAM110A, NR2F1, TMUB1, DCAF4L1, GTF2E1, LHX9, ARSF, HHAT, FZD5, ASPNAT, SMUG1, REEP4, SEMA4G, C12orf57, KIF2A, APOOL, PDIA2, EDEM3, SPON1, DCLRE1A, OR10H5, SMIM22, SCAF4, LGI2, OR52K2, OR1S2, ZNF121, FAM133B, CYP4F22, PSPH, TBX21, GNG10, NLRP3, CLIC3, APOBEC3B, OR10A6, STMN3, ALOX12B, GK, IFT74, TADA2B, HDAC2, ZNF605, AKAP8L, USP17L13, SLC6A13, FOXN3, AP1S2, CDT1, TIPIN, ZNF827, HERC5, CNTNAP4, TRIP4, CIMAP1A, GPR61, LEMD3, PRH2, PXYLP1, CCDC112, CXCL11, ABI2, C1orf159, TMEM41B, KIAA1143, CD47, SAXO2, FKBP9, WAS, TSPY4, LAMB3, BEND2, GYPE, SYT17, B3GALT1, POMC, INSR, FBXW8, SLC25A41, LRRC57, LURAP1, MDM2, GXYLT1, PPP1R14A, BTBD18, NDRG3, TRIM15, SLC22A5, PTPN14, OR10X1, PTCH2, SHROOM3, C3orf80, MAP2K5, PON2, DHRS7C, NT5C1A, ALPK3, LBP, PITPNM3, CD163, KYAT3, CDK12, AMD1, ASB11, GNG8, CDY1, IFIT1, TRMT5, ATG9A, ARHGEF12, OSER1, OR6P1, GPN1, NACAD, CYP51A1, PIP5K1A, SAP30BP, BIN3, MLXIPL, CNBP, SLAIN2, SDSL, RHOBTB1, FAM217B, HSPA6, PRL, OR10G3, CMTM8, MYO1C, IFT54, CEP170B, NCLN, CFAP97D1
